Paper: PMC9321404
Source: Rummagene, which extracts columns of genes from supplementary tables. Genes are given as human symbols even where the study used another organism, and not in the table's order.

Column: ppat.1010722.s013.xlsx-Sheet1-Unnamed_11; ppat.1010722.s013.xlsx-Sheet1-Unnamed_31
Caption: significantly depleted or induced by co-treatment with 2DG and TNFα relative to TNFα alone (**S7**)  Analysis of proteomics data (S5 Table) to identify proteins in the TNFα+2DG treatment group that were significantly more or significantly less abundant relative to TNFα treatment group.See Materials and methods for details. Orange: subset of proteins from S5 Table significantly induced by TNFα treatment relative to vehicle, and depleted during TNFα treatment in the presence of 2DG relative to TNFα treatment alone. Blue: Gene Ontology analysis output of the 239 proteins significantly induced by TNFα treatment relative to vehicle, and depleted during TNFα treatment in the presence of 2DG relative to TNFα treatment alone. Bold ontology terms are represented in Fig 5B. Yellow = Limit of detection (LOD) data imputation values (see materials & methods) Pale yellow: proteins significantly induced by TNFα treatment relative to vehicle, and depleted during TNFα treatment in the presence of 2DG relative to TNFα. Pale green: proteins significantly induced by TNFα treatment relative to vehicle, and depleted during TNFα treatment in the presence of 2DG relative to TNFα treatment alone that are involved in response to cytokine and are known to be glycosylated (Fig 5B and 5C).(XLSX)  Click here for additional data file
Genes (48): ACSL4 AKAP12 ASS1 CASP1 CCL5 EIF2AK2 GBP1 GBP2 GBP4 GCH1 GSTO1 HK2 IFI35 IFIT1 IFIT2 IFIT3 IFITM1 IL1B ISG15 ISG20 MX1 MYD88 NFKB2 NMI OAS1 OAS2 PARP9 PITPNA PML PNPT1 PSMB9 PSME1 PSME2 PSMF1 PTGES RBCK1 RELB RIGI SHFL SMAD3 STAT2 STAT6 TRIM21 TRIM22 TRIM25 TRIM26 TXNDC17 USP18

Column: ppat.1010722.s013.xlsx-Sheet1-Unnamed_38; ppat.1010722.s013.xlsx-Sheet1-Unnamed_58
Genes (30): B2M BST2 CASP4 CD274 COL1A1 COL1A2 COL3A1 HLA-A HLA-B HLA-C HLA-F IFIH1 MMP2 MT2A MX2 NRP2 OAS3 PARP14 PCOLCE PLSCR1 PPIA PSMB8 SAMHD1 SERPINB2 SOD2 SP100 STAT1 STAT3 VCAM1 WNT5A

Column: ppat.1010722.s014.xlsx-Sheet1-Gene_Names_FC_TNF_2DG_TNF_0_6_p-value_0_05_120_proteins
Caption: or induced by co-treatment with 2DG and TNFα relative to TNFα alone (S7 and **S8**)  Subset of proteins from S5 Table significantly more abundant in cells treated with TNFα treatment in the presence of 2DG relative to TNFα treatment (Columns A-C). Output of Gene Ontology analysis of column A (Columns F-K). Data represented in S4 Fig.(XLSX)  Click here for additional data file
Genes (119): A2M ABCB6 ABHD12 ADAMTS1 AHNAK2 ANO10 ATP2A2 AZGP1 C1S CANX CCPG1 CHCHD2 CISD2 CLDN1 CLDN11 CNOT3 CRELD2 CXCL8 DDX47 DGAT1 DNAJB9 DNAJC3 DNTTIP2 EMP3 EPHA4 FASTKD4 FICD FKBP14 FMN2 FRG1 GCSH GHITM GRPEL1 HBA2 HM13 HMOX1 HSD17B4 HSP90B1 HSPA13 HSPA5 HSPA9 HYOU1 IFRD1 IGF2R IGFBP5 KPRP KRT1 KRT2 KRT78 KRT9 LAMA4 LAMB2 LONP1 LOX LOXL4 MANF MFAP4 MRPL4 MRPS16 MRPS17 MTHFD2 NTN4 NUCB2 OAT PCK2 PDIA4 PDIA6 PGM2L1 PLGRKT PREB PSAP PTGR3 PTRH2 PTX3 PYCR1 PYCR2 QSOX1 RALA RBM28 RDH10 RFLNB RHOB RND3 SCAMP2 SDF2L1 SEC11C SEC61G SEMA3A SEMA3C SERINC1 SERPINB12 SLC1A5 SLC33A1 SLC3A2 SLC4A7 SLC7A11 SLCO2A1 SQLE SQSTM1 SRPRB SRXN1 SSR1 STX16 STXBP5 SVEP1 SYVN1 TCEA1 TFRC TIMP3 TMBIM6 TMEM192 TMEM41B TNFAIP6 TNFRSF10B TP53I11 UBE2J1 UHRF2 UNC119B WARS2

Column: ppat.1010722.s012.xlsx-Sheet1-Unnamed_4
Caption: in our study, 40 were significantly more abundant as a result of TNFα treatment (**S6 Table**)  Intersection of proteins from proteomics experiment (S5 Table, Veh & TNFα groups) and entries from Uniprot database involved in ‘metabolism’ (Column A).Table represents the subset of proteins detected in this study involved in metabolism and their relative abundance (562 proteins total, Columns C-K). Data analyzed using Metaboanalyst v5.0 as described in materials and methods, comparison is [TNFα/Veh]. Cells highlighted in yellow are proteins more abundant in TNFα-treated cells relative to vehicle with a 1.5 FC cutoff and FDR < 0.05 (Columns M-O). Data is shared with Fig 4A and 4C.(XLSX)  Click here for additional data file
Genes (558): AASDHPPT AASS ABCC1 ABHD12 ABHD16A ACAA1 ACAA2 ACADM ACADS ACADSB ACADVL ACAT1 ACAT2 ACBD3 ACIN1 ACLY ACO2 ACOT2 ACOT7 ACOX1 ACOX3 ACSL1 ACSL3 ACSL4 ACY1 ADA ADD1 ADH1B ADK ADSL ADSS2 AGK AGPAT3 AGPS AGRN AHCY AHCYL1 AIFM1 AIMP1 AIMP2 AK1 AK2 AKR1A1 AKR1B1 AKR1C1 AKT1 AKT2 AKT3 ALAD ALDH18A1 ALDH1A1 ALDH1B1 ALDH1L2 ALDH2 ALDH3A2 ALDH4A1 ALDH6A1 AMPD2 AMPD3 ANPEP APEX1 APOO APP APPL1 APPL2 APRT ARSA ARSB ASAH1 ASL ASMTL ASNS ASS1 ATAD3A ATG7 ATIC BCS1L BLVRA BPGM BPNT2 BSG BST1 C1QBP CAD CAND1 CARM1 CBL CCAR2 CDIPT CDS2 CEPT1 CERS2 CIAO1 CKAP4 CLPB CMAS CNP COMMD1 COMMD2 COMMD3 COMMD4 COMMD9 COMT COPS3 COPS4 COPS6 COX4I1 COX5B COX6B1 COX6C CPOX CPPED1 CPT1A CPT2 CRAT CS CSTF1 CTPS1 CTPS2 CTR9 CTSA CTSD CTSZ CUL4B CYB5A CYB5R1 CYB5R2 CYB5R3 CYP51A1 DARS1 DBT DCPH1 DCXR DDAH1 DDRGK1 DDX1 DDX17 DDX23 DDX3X DDX5 DDX6 DECR1 DECR2 DEGS1 DGAT1 DGKA DHCR24 DHCR7 DHX36 DLAT DLD DLST DNPEP DNPH1 DTYMK DUT EBP ECH1 ECHS1 ECI1 ECI2 EDF1 EEF1E1 EIF4A3 ELOVL5 ENO1 ENPP1 EPHX1 EPRS1 ERG28 ERLIN1 ERLIN2 ESYT1 ESYT2 ETFA ETFB ETFDH EXOSC8 EXTL2 FADS3 FAH FASN FDFT1 FDPS FDX1 FDXR FECH FH FOXK1 FTH1 G6PD GALE GALK1 GALM GALNT2 GAMT GANAB GART GATAD2B GBA1 GCDH GCLC GCLM GCSH GGH GK GLA GLB1 GLO1 GLS GLUD1 GLUL GM2A GMPR2 GMPS GNE GNPAT GNPDA1 GNPDA2 GOT1 GOT2 GPAT4 GPC1 GPD2 GPX1 GPX4 GRHPR GSK3A GSK3B GSR GSS GSTO1 GSTZ1 GUK1 H6PD HACD2 HACD3 HACD4 HACL2 HADH HADHA HADHB HAGH HAT1 HDAC1 HDLBP HELZ2 HEXA HEXB HIBCH HK1 HK2 HMBS HMGCL HNRNPK HNRNPU HPRT1 HSD17B10 HSD17B11 HSD17B12 HSD17B2 HSD17B4 HSPG2 HTRA2 HYOU1 IAH1 IARS1 IDH2 IDI1 IL6ST IMPA1 IMPDH1 IMPDH2 ISCU ITPA IVD KARS1 KDSR KYNU L3HYPDH LACTB LAMTOR1 LAMTOR2 LAMTOR3 LAP3 LARS1 LBR LCLAT1 LDAH LDHA LDHB LDLR LGMN LIMA1 LIPA LMCD1 LPCAT1 LPCAT2 LPCAT3 LPGAT1 LRP1 LRPPRC LSS LTA4H LYPLA1 LYPLA2 MACROH2A1 MAGOH MAP2K1 MAP2K2 MAT2A MAT2B MBOAT7 MCCC1 MCCC2 MCU MDH2 ME1 METTL3 MFN2 MGLL MGST3 MICU1 MLEC MMAB MME MMS19 MMUT MOGS MPC2 MPV17 MT-CO1 MTA2 MTHFD1 MTHFD1L MTHFD2 MTMR6 MTOR MVD NADK2 NAGA NAGK NANS NCDN NCEH1 NCOR2 NDUFA13 NELFB NEU1 NFATC4 NME1 NME2 NME3 NMNAT1 NNMT NONO NPC1 NPC2 NR3C1 NSDHL NSUN2 NT5C NT5C2 NT5E OAT OCRL OGDH OGT OMA1 OXCT1 PABPC1 PABPC4 PABPN1 PAFAH1B1 PAFAH1B2 PAFAH1B3 PAICS PAPSS1 PAPSS2 PC PCCA PCCB PCYT1A PCYT2 PDE5A PDGFRA PDHA1 PDHB PDHX PDXK PEPD PFAS PFKL PGM1 PGM2 PGM3 PGP PGRMC1 PHGDH PIK3C3 PIK3CA PIP4K2A PIP4K2B PIP4K2C PIP4P1 PKM PLBD2 PLCB3 PLD3 PLIN2 PLIN3 PLPP1 PLPP3 PMVK PNN PNP PNPLA6 PNPO POFUT1 POFUT2 PPM1A PPP1CA PPP1CB PPP1CC PPP1R2 PPP2CA PPP2CB PPP2R1A PPP2R5D PRDX6 PRKAA1 PRKAB1 PRKACA PRKACB PRKAG1 PRKCSH PRPF3 PRPF4 PRSS1 PRTFDC1 PSAP PSMC5 PSMD12 PSMD3 PSPH PTDSS1 PTGES2 PTGES3 PTGIS PTGR1 PTGS1 PTGS2 PTPN1 PUF60 PXDN PYCR1 PYCR2 PYCR3 PYGB PYGL QDPR RAB7A RARS1 RBBP4 RBBP7 RBM8A RDH10 RDH11 RDH14 RETSAT RNPS1 RPA1 RPA2 RPA3 RPE RPL26 RPN1 RRAGA RRAGC S100A9 SAP18 SARNP SCP2 SDC2 SDC4 SDHA SDHB SDHC SEL1L SELENOF SF3B2 SFPQ SFXN1 SFXN3 SGPL1 SHMT2 SIGMAR1 SIN3A SLC16A1 SLC16A3 SLC25A11 SLC25A12 SLC25A13 SLC25A20 SLC27A1 SLC2A1 SLC38A1 SLC39A14 SLC3A2 SLC9A1 SMARCA1 SMPD1 SMPD4 SMS SON SORD SPTLC1 SPTLC2 SQLE SQOR SRM SUCLA2 SUCLG1 SUCLG2 SUMF1 SUMF2 SUPV3L1 TBL1XR1 TECR TFRC TGM2 THOP1 TIGAR TKFC TMED10 TSPO TXNRD1 TYMP UBA5 UBE2I UFC1 UFL1 UFM1 UFSP2 UGDH UGP2 UMPS UROD USP14 USP24 USP7 VDAC1 VKORC1 VKORC1L1 VPS33A XRCC5 YME1L1 YTHDF2

Column: ppat.1010722.s012.xlsx-Sheet1-Unnamed_12
Genes (39): ABHD16A ACSL3 ACSL4 AKR1B1 ALAD AMPD3 ASMTL BPNT2 CNP CUL4B CYB5A EXTL2 FTH1 GALNT2 GLUL GM2A GPD2 HELZ2 HK2 HSD17B2 IMPDH1 LACTB LAP3 LGMN NCEH1 NPC2 PDE5A PLIN2 PLPP1 PNP PTGS2 QDPR RDH10 SDC2 SLC39A14 SQOR TKFC TYMP UGP2
